Paper: PMC13747015
Gene lists read by software from the paper's tables and supplementary files (Rummagene). Names were converted to human gene symbols, whatever the organism studied; row order is not kept.

Column: speciale_isme_supplementary_oct2026_final_rrag100.pdf-7-RAB5C
Genes (15): ANKRD1, CAPZB, CTSL, DNAAF1, DNMBP, GAR1, IDS, MRTO4, MYLK, PRCP, RAB29, RHEB, TOP2A, TUBB, WDR35
